Gene lists read by software from the paper's tables and supplementary files (Rummagene). Names were converted to human gene symbols, whatever the organism studied; row order is not kept.

Genes (5): FAAH, DRD1, CNR2, HPRT1, DRD2
Column: 41598_2025_15528_MOESM1_ESM.pdf-1-CB1

Paper: PMC12368076
